Source: Rummagene, which extracts columns of genes from supplementary tables. Genes are given as human symbols even where the study used another organism, and not in the table's order.

Genes (8): CTCF, EGR1, INSM1, KLK12, KLK7, KLK9, MDM2, MYC
Column: 41467_2025_57478_MOESM5_ESM.xlsx-Figure_7E-Unnamed_0

Genes (8): BBC3, CPM, CTCF, IFI6, INSM1, KLK11, KLK13, KLK8
Column: 41467_2025_57478_MOESM5_ESM.xlsx-Figure_7E-Unnamed_7

Genes (6): AJUBA, ANKRD1, CCN1, CCN2, INSM1, TEAD1
Column: 41467_2025_57478_MOESM5_ESM.xlsx-SI_Fig_9C-Unnamed_1

Genes (5): CTCF, INSM1, KLK13, KLK8, MDM2
Column: 41467_2025_57478_MOESM5_ESM.xlsx-SI_Fig_14B-Unnamed_1

Genes (5): CPM, CTCF, INSM1, KLK9, MYC
Column: 41467_2025_57478_MOESM5_ESM.xlsx-SI_Fig_14B-Unnamed_8

Genes (5): CTCF, EGR1, IFI6, INSM1, KLK11
Column: 41467_2025_57478_MOESM5_ESM.xlsx-SI_Fig_14B-Unnamed_15

Genes (5): BBC3, CTCF, INSM1, KLK12, KLK7
Column: 41467_2025_57478_MOESM5_ESM.xlsx-SI_Fig_14B-Unnamed_22

Genes (9): BBC3, CPM, EGR1, IFI6, KLK5, KLK8, KLK9, MDM2, MYC
Column: 41467_2025_57478_MOESM9_ESM.xlsx-Figure_7F-Unnamed_0

Genes (9): AJUBA, AMOTL2, ANKRD1, CCN1, CCN2, FAT3, HAUS3, SLIT2, WTIP
Column: 41467_2025_57478_MOESM9_ESM.xlsx-SI_Fig_11C-Unnamed_1

Genes (10): BBC3, CPM, EGR1, HAUS3, IFI6, KLK5, KLK8, KLK9, MDM2, MYC
Column: 41467_2025_57478_MOESM9_ESM.xlsx-SI_Fig_14C-Unnamed_1

Paper: PMC11880201
